Paper: PMC12549925
Source: Rummagene, which extracts columns of genes from supplementary tables. Genes are given as human symbols even where the study used another organism, and not in the table's order.

Column: main.nxml-Table_5-Classification
Genes (7): IFNA6, PPP1CC, TRAF6, ZNF155, ZNF530, ZNF551, ZNF850

Column: main.nxml-Table_7-Gene_name
Genes (9): HLA-DQA2, IFNA6, NDUFS1, PPP1CC, TRAF6, ZNF155, ZNF530, ZNF551, ZNF850

Column: mmc2.xlsx-Gene_set-Gene_set_of_enrichment_analysis_result_genes_and_lactylation-related_genes
Genes (600): A2M, AADACL2, ABCA10, ABCA5, ABCA9, ABCB5, ABCB6, ABHD2, ABI1, ABTB1, ACACA, ACBD5, ACO2, ACTBL2, ACVRL1, ADAM32, ADAM8, ADAMTS20, ADCY3, ADCY4, ADCY7, ADGRB2, ADRA1D, ADRA2B, ADRB1, AHNAK, AHRR, AIFM3, AKAP6, ALAD, ANK1, ANK2, ANKRD40, ANKRD42, ANKRD60, ANO5, AOX1, AP3M1, APEH, APOL4, AR, ARFGEF1, ARHGEF10, ARHGEF10L, ARMH3, ARSD, ASAP1, ASGR2, ASTN2, ATF6B, ATP12A, ATP2C2, ATP6V1H, ATP8B2, ATXN1, ATXN2, AVPR1A, B4GALNT3, BASP1, BDKRB2, BEST1, BGN, BIN2, BPIFB3, BPIFB4, BRD10, BRIP1, BTBD16, C12orf42, C1orf216, C22orf39, C2CD4A, C5orf58, C7, C8orf34, CACNA1B, CACNA1H, CALHM5, CALML5, CAND1, CARMIL1, CARNS1, CBX7, CCDC116, CCDC138, CCDC178, CCDC40, CCDC77, CCDC88C, CCPG1, CCS, CD1C, CDHR1, CDKL2, CDON, CEBPZ, CEMIP, CENPF, CEP170B, CEP350, CERT1, CGREF1, CHD4, CHFR, CHI3L2, CHP2, CHST5, CHTF18, CIMAP1A, CIP2A, CIROP, CLCN6, CLP1, CNGA1, CNOT2, CNTNAP5, COBL, COL24A1, COL27A1, COL4A2, COPA, CPEB3, CPLX1, CPS1, CPSF3, CPZ, CRISPLD2, CROCC2, CSRP1, CST6, CTSV, CUL9, CUZD1, CX3CR1, CYB561D1, CYFIP2, CYP19A1, CYP26B1, CYP7A1, DAGLA, DALRD3, DAOA, DAPK2, DAW1, DBH, DCAF12, DCDC2C, DCHS1, DDR1, DDX20, DDX27, DDX51, DDX56, DGKG, DGUOK, DHRS2, DISP2, DLL1, DMBT1, DMD, DMXL1, DNAH12, DNAH17, DNAH7, DNASE2B, DOCK4, DOCK8, DTHD1, DYNC2I2, DYSF, EEA1, EFCAB8, ELAVL4, ELP1, EML6, EMX1, ENPP1, EPHA10, EPPK1, ERMP1, ESR1, ESX1, FAM114A1, FAT1, FAT4, FBXO16, FBXO4, FCN2, FDXR, FGFR4, FIGNL2, FILIP1, FLYWCH1, FMO1, FNDC1, FSIP2, FZD4, GAL3ST2, GALK2, GAS7, GDPD3, GGACT, GIT2, GJA5, GLP1R, GLYR1, GNPTAB, GNPTG, GOLGA2, GOLGA4, GPER1, GPR148, GPRIN2, GPSM2, GRIN3A, GRPEL1, GUCY1B1, GYS1, H2AC15, H2BC12L, HACL1, HAO1, HCN3, HECTD3, HELZ, HES1, HHIP, HIVEP3, HLA-DQA2, HLA-DQB2, HOXA9, HS6ST1, HSD17B13, HSPG2, HTR3A, HTT, HYOU1, IDUA, IFNA6, IFNK, IFT140, IGF2R, IGFN1, IKBIP, IL11, IL22RA1, IMPDH1, IMPG1, IP6K3, IRAK2, IRS1, IST1, ITGA4, IZUMO2, IZUMO4, JAKMIP1, KANSL1L, KATNIP, KCTD15, KCTD18, KIAA0232, KIAA1586, KLHDC10, KLHL7, KMT2C, KRT72, KRT79, KRTAP1-3, KRTAP1-5, KRTAP4-6, KRTAP9-2, KRTAP9-6, LAMA5, LBR, LCTL, LDLRAD1, LIAT1, LOXHD1, LRIG1, LRP5, LRP6, LTBP4, LVRN, LYAR, LYST, MAMDC4, MAN2A2, MANBAL, MAP10, MAP3K4, MAST1, MBD6, MDGA2, MED15, MED23, MEIOB, MEN1, METTL21A, METTL25B, MFNG, MFRP, MFSD6, MGAT4C, MIGA2, MKI67, MLIP, MMP12, MMP14, MOCOS, MON2, MOV10, MRGPRX1, MRNIP, MROH5, MRPL47, MT4, MTRF1L, MTX2, MUC15, MUC16, MUC17, MUC19, MUC20, MUC3A, MUC5AC, MUTYH, MYO15A, MYOM2, MYOT, N4BP2L2, NADK, NBEAL1, NDRG4, NDST2, NDUFS1, NEXMIF, NFASC, NFATC3, NFKBIZ, NHSL1, NISCH, NLRC4, NLRX1, NOL8, NOM1, NOP14, NPRL3, NPSR1, NRXN2, NTF4, NTSR1, NUP210, NUP214, NUP50, OBSCN, OBSL1, OR10G4, OR10H3, OR2L13, OR4C15, OR4X2, OR7C2, ORC1, ORC4, OTOGL, OTULINL, PAPLN, PAPOLB, PAX4, PAX8, PC, PCDH12, PCDHAC1, PCDHGB1, PCNT, PDCD11, PDE4C, PDE4DIP, PDZRN4, PEBP4, PEG3, PER1, PER2, PERM1, PES1, PFDN5, PGPEP1, PHACTR3, PHF20, PHKB, PI16, PIEZO2, PKD1L2, PKD2, PKDREJ, PLCH1, PLIN4, PM20D2, POLK, POLRMT, POM121L2, POMK, POR, PPFIA3, PPP1CC, PPY, PRDM15, PRDM16, PRIM2, PRR36, PRRC2A, PRTG, PSD4, PTCH1, PTPN11, PTPRS, PYCR2, RAD51D, RALYL, RASAL3, RAVER1, RBFOX2, RBM12, RBM25, RBMXL3, RETREG3, RFX7, RGS13, RIF1, RILPL1, RIMS1, RIMS2, RIOX1, RMP64, RNASE10, ROBO1, RP1, RPRD2, RPUSD1, RRBP1, RSPH9, RUSC2, SCAPER, SCMH1, SCN3A, SCN7A, SCRIB, SEMA4B, SERPINA12, SERPINA3, SERPINB12, SETD3, SFI1, SGSM3, SH2D3C, SHROOM4, SIM1, SIX4, SLC12A6, SLC26A2, SLC26A9, SLC27A3, SLC2A8, SLC35F5, SLC5A4, SLC6A11, SLC6A20, SLC6A7, SLC9A3, SLCO2A1, SMG1, SMIM8, SMPD3, SMTN, SND1, SNX19, SNX29, SOWAHA, SPAG5, SPC24, SPDEF, SPEF2, SPEG, SPINDOC, SPRR2B, SPRR2E, SPTBN2, SRA1, SRGAP3, SRMS, SSBP1, ST14, STARD9, STAT5B, STIM2, STK25, STRIP2, SULT2B1, SUSD5, TAAR9, TANK, TAPBPL, TARBP2, TBC1D2, TBXAS1, TC2N, TCEA1, TDG, TDRD1, TEFM, TES, TGFBR1, TGM7, THAP9, THPO, TIAM1, TKFC, TLN1, TM4SF4, TM4SF5, TMEM120A, TMEM132C, TMEM132D, TMEM171, TMEM204, TMEM247, TMEM255A, TMEM263, TMEM278, TMEM59L, TNK1, TNKS, TNNI1, TNS2, TONSL, TOR1AIP1, TOR3A, TPD52L2, TRA2A, TRABD, TRAF3IP2, TRAF6, TRAM1, TRAPPC9, TREM2, TRIM24, TRIM36, TSPAN11, TTC6, TTK, TTLL1, TTLL3, TTN, TUBA3C, TUBGCP3, TXNDC9, UGGT1, UGGT2, ULK4, URB2, USH1C, USH2A, USP10, USP29, UTP3, VAMP5, VANGL1, VIL1, VILL, VIPR1, VMP1, VN1R4, VPS11, VPS41, VTI1B, VWCE, WDFY4, WDR87, WDR97, WDSUB1, WRNIP1, XIRP2, YEATS2, ZBBX, ZC3H4, ZFHX4, ZFP2, ZFYVE28, ZHX3, ZNF155, ZNF239, ZNF304, ZNF518A, ZNF530, ZNF551, ZNF653, ZNF850, ZRANB3, ZSCAN1, ZYX

Column: mmc2.xlsx-Gene_set-Unnamed_1
Genes (363): AAAS, ABCB6, ABCG8, ACAD9, ACADM, ACTN3, ADORA2B, ADPGK, AGL, AGRN, AIFM1, AK3, AK4, AKR1A1, AKR1D1, ALDH7A1, ALDH9A1, ALDOA, ALDOB, ALDOC, ALG1, ANG, ANGPTL4, ANKZF1, ARPP19, ARTN, AURKA, B3GALNT2, B3GALT6, B3GAT1, B3GAT3, B3GNT3, B4GALT1, B4GALT2, B4GALT4, B4GALT7, B4GAT1, BIK, BPGM, BPNT1, CACNA1H, CALR, CAPN5, CASP6, CAV3, CBLIF, CD44, CD46, CDAN1, CDK1, CENPA, CFH, CFI, CHEK2, CHPF, CHPF2, CHST1, CHST12, CHST2, CHST4, CHST6, CITED2, CLDN3, CLDN9, CLN6, COG2, COL4A1, COL5A1, COPB2, CPT2, CRPPA, CTH, CXCR4, CYB5A, DAG1, DCN, DDIT4, DEPDC1, DHFR, DLD, DPYSL4, DSC2, ECD, EFNA3, EGFR, EGLN3, ELF3, EMB, ENO1, ENO2, ENO3, ENO4, ERO1A, EXT1, EXT2, FAM162A, FBP2, FKBP4, FKRP, FKTN, FLI1, FUT8, G6PD, GAA, GAL3ST1, GALE, GALK1, GALK2, GAPDH, GAPDHS, GATA1, GATA2, GATD1, GCK, GCKR, GCLC, GFPT1, GFUS, GLCE, GLRX, GMPPA, GMPPB, GNE, GNPDA1, GNPDA2, GOT1, GOT2, GPC1, GPC3, GPC4, GPI, GPR87, GUSB, GYS1, GYS2, HAGH, HAX1, HBB, HDLBP, HIF1A, HK1, HK2, HK3, HKDC1, HLA-DRB1, HMGCS2, HMMR, HMOX1, HOMER1, HS2ST1, HS6ST2, HSPA5, IDH1, IDUA, IER3, IGFBP3, IL13RA1, INPP5K, IRAK1, IRS2, ISG20, JAK2, KCNN4, KDELR3, KIF20A, KIF23, KIF2A, KLF1, KY, LARGE1, LCT, LDHA, LDHAL6A, LDHAL6B, LDHB, LDHC, LDHD, LHPP, LHX9, LIPA, LPIN1, LYST, MDH1, MDH2, ME1, ME2, MED24, MERTK, MET, MIF, MIOX, MLIP, MPI, MPL, MRS2, MT-CO1, MT-CO3, MTHFD1, MVK, MXI1, MYC, NANP, NASP, NDC1, NDST3, NDUFV3, NOL3, NSDHL, NSUN2, NT5E, NUP107, NUP133, NUP153, NUP155, NUP160, NUP188, NUP205, NUP210, NUP214, NUP35, NUP37, NUP42, NUP43, NUP50, NUP54, NUP58, NUP62, NUP85, NUP88, NUP93, NUP98, OBSCN, OCRL, P4HA1, P4HA2, PAM, PARK7, PAXIP1, PC, PDK3, PER2, PEX2, PFKFB1, PFKFB2, PFKFB3, PFKFB4, PFKL, PFKM, PFKP, PGAM1, PGAM2, PGK1, PGK2, PGLS, PGM2, PGM2L1, PGP, PHKA2, PIEZO1, PIGA, PIK3CG, PITRM1, PKLR, PKM, PKP2, PLA2G6, PLEC, PLOD1, PLOD2, PMM2, PNKD, PNPLA2, POLR3K, POM121, POM121C, POMGNT1, POMGNT2, POMK, POMT1, POMT2, PPFIA4, PPIA, PPP2CA, PPP2CB, PPP2R1A, PPP2R1B, PPP2R5D, PRKACA, PRKACB, PRKACG, PRPS1, PSMC4, PYGB, PYGL, QSOX1, RAE1, RANBP2, RARS1, RB1, RBCK1, RHAG, RHCE, RHD, RPE, RPS14, RRAGD, RXYLT1, SAP30, SAT1, SDC1, SDC2, SDC3, SDHC, SEC13, SEH1L, SIL1, SLC16A1, SLC16A3, SLC16A7, SLC16A8, SLC19A1, SLC25A10, SLC25A13, SLC35A3, SLC37A4, SLC4A1, SLC5A12, SLC5A8, SLC7A7, SOD1, SOX9, SPAG4, SPP1, SRD5A3, STAT4, STC1, STC2, STIM1, STMN1, TALDO1, TCIRG1, TET2, TFF3, TGFA, TGFBI, TIGAR, TKTL1, TP53, TPBG, TPI1, TPR, TPST1, TXN, UGP2, USB1, VCAN, VEGFA, VLDLR, VPS13A, XK, XYLT2, ZNF292, ZNFX1

Column: mmc2.xlsx-Gene_set-Unnamed_5
Genes (13): HLA-DQA2, IFNA6, PPP1CC, TRAF6, TSC1, ZNF155, ZNF195, ZNF225, ZNF530, ZNF551, ZNF615, ZNF850, ZNF91

Column: mmc2.xlsx-Gene_set-Unnamed_6
Genes (22): ABCB6, H2AC15, H2BC12L, HLA-DQA2, IFNA6, NDUFS1, NUP210, NUP50, OBSCN, PER2, POMK, PPP1CC, TRAF6, TSC1, ZNF155, ZNF195, ZNF225, ZNF530, ZNF551, ZNF615, ZNF850, ZNF91

Column: mmc3.xlsx-INDEL-GeneName
Genes (133): A3GALT2, ABCA1, ACADSB, ACTR8, ADGRA2, AFAP1L2, ANK3, ANXA5, AP5Z1, AR, ARMH3, BCOR, BRD4, CAMKK2, CCDC66, CD248, CDH15, CDK17, CEMIP2, CNDP1, COBL, COL23A1, DCHS1, DCP1B, DEFB126, DEFB132, DGKK, DSC1, DYNC1LI1, EPB41L4A, EPG5, EPYC, ERN1, FAM3C, FCAR, GPR85, GPRIN1, GRIFIN, GUSB, HSPBP1, IL32, IQSEC1, IRF2, JPH3, KCNN2, KCNN3, KCTD20, KRTAP5-5, LCORL, LHFPL4, LIME1, LRP1B, LRRC63, MAGI1, MED4, MEIOSIN, MICAL2, MMP12, MRPL47, MTFMT, MUC19, NADK, NCOA6, NEB, NOP16, NRAP, NUP153, NUSAP1, OCEL1, OR11G2, OR1L3, ORC2, PCDHGA6, PEX5L, PIK3R4, PKD1L3, PLEKHA5, PNPT1, POLQ, POU4F2, PRDM2, PRUNE2, PTP4A1, RAD17, RAET1E, RB1CC1, REC8, RECQL5, RIN3, RIPOR3, RNF145, RNF212, RP1L1, RSPH6A, SARM1, SETX, SLAIN1, SLC25A36, SLC2A8, SLFNL1, SLU7, SMPD1, SNX16, SRA1, TEX13A, TMEM184A, TMPRSS13, TOP6BL, TRAK1, TRPM3, TSC1, TUBGCP3, UHRF1, ULK2, VAMP3, VPS11, VWA3B, WDR33, WDR97, YBEY, ZBTB11, ZFHX3, ZFPM1, ZGRF1, ZNF175, ZNF195, ZNF503, ZNF595, ZNF626, ZNF682, ZNF782, ZNF880, ZNF91

Column: mmc3.xlsx-SNP-GeneName
Genes (601): A2M, AADACL2, ABCA10, ABCA5, ABCA9, ABCB5, ABCB6, ABHD2, ABI1, ABTB1, ACACA, ACBD5, ACO2, ACTBL2, ACVRL1, ADAM32, ADAM8, ADAMTS20, ADCY3, ADCY4, ADCY7, ADGRB2, ADRA1D, ADRA2B, ADRB1, AHNAK, AHRR, AIFM3, AKAP6, ALAD, ANK1, ANK2, ANKRD40, ANKRD42, ANKRD60, ANO5, AOX1, AP3M1, APEH, APOL4, AR, ARFGEF1, ARHGEF10, ARHGEF10L, ARMH3, ARSD, ASAP1, ASGR2, ASTN2, ATF6B, ATP12A, ATP2C2, ATP6V1H, ATP8B2, ATXN1, ATXN2, AVPR1A, B4GALNT3, BASP1, BDKRB2, BEST1, BGN, BIN2, BPIFB3, BPIFB4, BRD10, BRIP1, BTBD16, C12orf42, C1orf216, C22orf39, C2CD4A, C5orf58, C7, C8orf34, CACNA1B, CACNA1H, CALHM5, CALML5, CAND1, CARMIL1, CARNS1, CBX7, CCDC116, CCDC138, CCDC178, CCDC40, CCDC77, CCDC88C, CCPG1, CCS, CD1C, CDHR1, CDKL2, CDON, CEBPZ, CEMIP, CENPF, CEP170B, CEP350, CERT1, CGREF1, CHD4, CHFR, CHI3L2, CHP2, CHST5, CHTF18, CIMAP1A, CIP2A, CIROP, CLCN6, CLP1, CNGA1, CNOT2, CNTNAP5, COBL, COL24A1, COL27A1, COL4A2, COPA, CPEB3, CPLX1, CPS1, CPSF3, CPZ, CRISPLD2, CROCC2, CSRP1, CST6, CTSV, CUL9, CUZD1, CX3CR1, CYB561D1, CYFIP2, CYP19A1, CYP26B1, CYP7A1, DAGLA, DALRD3, DAOA, DAPK2, DAW1, DBH, DCAF12, DCDC2C, DCHS1, DDR1, DDX20, DDX27, DDX51, DDX56, DGKG, DGUOK, DHRS2, DISP2, DLL1, DMBT1, DMD, DMXL1, DNAH12, DNAH17, DNAH7, DNASE2B, DOCK4, DOCK8, DTHD1, DYNC2I2, DYSF, EEA1, EFCAB8, ELAVL4, ELP1, EML6, EMX1, ENPP1, EPHA10, EPPK1, ERMP1, ESR1, ESX1, FAM114A1, FAT1, FAT4, FBXO16, FBXO4, FCN2, FDXR, FGFR4, FIGNL2, FILIP1, FLYWCH1, FMO1, FNDC1, FSIP2, FZD4, GAL3ST2, GALK2, GAS7, GDPD3, GGACT, GIT2, GJA5, GLP1R, GLYR1, GNPTAB, GNPTG, GOLGA2, GOLGA4, GPER1, GPR148, GPRIN2, GPSM2, GRIN3A, GRPEL1, GUCY1B1, GYS1, H2AC15, H2BC12L, HACL1, HAO1, HCN3, HECTD3, HELZ, HES1, HHIP, HIVEP3, HLA-DQA2, HLA-DQB2, HOXA9, HS6ST1, HSD17B13, HSPG2, HTR3A, HTT, HYOU1, IDUA, IFNA6, IFNK, IFT140, IGF2R, IGFN1, IKBIP, IL11, IL22RA1, IMPDH1, IMPG1, IP6K3, IRAK2, IRS1, IST1, ITGA4, IZUMO2, IZUMO4, JAKMIP1, KANSL1L, KATNIP, KCTD15, KCTD18, KIAA0232, KIAA1586, KLHDC10, KLHL7, KMT2C, KRT72, KRT79, KRTAP1-3, KRTAP1-5, KRTAP4-6, KRTAP9-2, KRTAP9-6, LAMA5, LBR, LCTL, LDLRAD1, LIAT1, LOXHD1, LRIG1, LRP5, LRP6, LTBP4, LVRN, LYAR, LYST, MAMDC4, MAN2A2, MANBAL, MAP10, MAP3K4, MAST1, MBD6, MDGA2, MED15, MED23, MEIOB, MEN1, METTL21A, METTL25B, MFNG, MFRP, MFSD6, MGAT4C, MIGA2, MKI67, MLIP, MMP12, MMP14, MOCOS, MON2, MOV10, MRGPRX1, MRNIP, MROH5, MRPL47, MT4, MTRF1L, MTX2, MUC15, MUC16, MUC17, MUC19, MUC20, MUC3A, MUC5AC, MUTYH, MYO15A, MYOM2, MYOT, N4BP2L2, NADK, NBEAL1, NDRG4, NDST2, NDUFS1, NEXMIF, NFASC, NFATC3, NFKBIZ, NHSL1, NISCH, NLRC4, NLRX1, NOL8, NOM1, NOP14, NPRL3, NPSR1, NRXN2, NTF4, NTSR1, NUP210, NUP214, NUP50, OBSCN, OBSL1, OR10G4, OR10H3, OR2L13, OR4C15, OR4X2, OR7C2, ORC1, ORC4, OTOGL, OTULINL, PAPLN, PAPOLB, PAX4, PAX8, PC, PCDH12, PCDHAC1, PCDHGB1, PCNT, PDCD11, PDE4C, PDE4DIP, PDZRN4, PEBP4, PEG3, PER1, PER2, PERM1, PES1, PFDN5, PGPEP1, PHACTR3, PHF20, PHKB, PI16, PIEZO2, PKD1L2, PKD2, PKDREJ, PLCH1, PLIN4, PM20D2, POLK, POLRMT, POM121L2, POMK, POR, PPFIA3, PPP1CC, PPY, PRDM15, PRDM16, PRIM2, PRR36, PRRC2A, PRTG, PSD4, PTCH1, PTPN11, PTPRS, PYCR2, RAD51D, RALYL, RASAL3, RAVER1, RBFOX2, RBM12, RBM25, RBMXL3, RETREG3, RFX7, RGS13, RIF1, RILPL1, RIMS1, RIMS2, RIOX1, RMP64, RNASE10, ROBO1, RP1, RPRD2, RPUSD1, RRBP1, RSPH9, RUSC2, SCAPER, SCMH1, SCN3A, SCN7A, SCRIB, SEC22B, SEMA4B, SERPINA12, SERPINA3, SERPINB12, SETD3, SFI1, SGSM3, SH2D3C, SHROOM4, SIM1, SIX4, SLC12A6, SLC26A2, SLC26A9, SLC27A3, SLC2A8, SLC35F5, SLC5A4, SLC6A11, SLC6A20, SLC6A7, SLC9A3, SLCO2A1, SMG1, SMIM8, SMPD3, SMTN, SND1, SNX19, SNX29, SOWAHA, SPAG5, SPC24, SPDEF, SPEF2, SPEG, SPINDOC, SPRR2B, SPRR2E, SPTBN2, SRA1, SRGAP3, SRMS, SSBP1, ST14, STARD9, STAT5B, STIM2, STK25, STRIP2, SULT2B1, SUSD5, TAAR9, TANK, TAPBPL, TARBP2, TBC1D2, TBXAS1, TC2N, TCEA1, TDG, TDRD1, TEFM, TES, TGFBR1, TGM7, THAP9, THPO, TIAM1, TKFC, TLN1, TM4SF4, TM4SF5, TMEM120A, TMEM132C, TMEM132D, TMEM171, TMEM204, TMEM247, TMEM255A, TMEM263, TMEM278, TMEM59L, TNK1, TNKS, TNNI1, TNS2, TONSL, TOR1AIP1, TOR3A, TPD52L2, TRA2A, TRABD, TRAF3IP2, TRAF6, TRAM1, TRAPPC9, TREM2, TRIM24, TRIM36, TSPAN11, TTC6, TTK, TTLL1, TTLL3, TTN, TUBA3C, TUBGCP3, TXNDC9, UGGT1, UGGT2, ULK4, URB2, USH1C, USH2A, USP10, USP29, UTP3, VAMP5, VANGL1, VIL1, VILL, VIPR1, VMP1, VN1R4, VPS11, VPS41, VTI1B, VWCE, WDFY4, WDR87, WDR97, WDSUB1, WRNIP1, XIRP2, YEATS2, ZBBX, ZC3H4, ZFHX4, ZFP2, ZFYVE28, ZHX3, ZNF155, ZNF239, ZNF304, ZNF518A, ZNF530, ZNF551, ZNF653, ZNF850, ZRANB3, ZSCAN1, ZYX
